Paper: PMC10036294
Gene lists read by software from the paper's tables and supplementary files (Rummagene). Names were converted to human gene symbols, whatever the organism studied; row order is not kept.

Column: main.pdf-2-IL-9
Genes (5): IL10, IL17A, IL22, IL13, IL17F

Column: main.nxml--Cytokines
Caption: Other cytokines: As shown in **Table 2**  Serum concentrations of cytokines in all groups before and after Remdesivir therapy1 vs. 2IL-2Before Treatment (group 2)After Treatment (group 3)IL-5IL-9IL-10IL-13IL-17AIL-17FIL-21IL-22
Genes (8): IL2, IL17A, IL13, IL17F, IL10, IL5, IL9, IL22
